Paper: PMC9184669
Source: Rummagene, which extracts columns of genes from supplementary tables. Genes are given as human symbols even where the study used another organism, and not in the table's order.

Column: MGG3-10-e1942-s003.xlsx-Supplementary_Table_1-Supplementary_Table_1_genes_prioritised_by_the_PGC_schizophrenia_GWAS_doi_https_doi_org_10_1101_2020_09_12_20192922
Caption: We considered 130 genes spanning loci associated with schizophrenia (Table **S1**)  Tables S1‐S4  Click here for additional data file
Genes (111): PJA1 CACNA1C RNASEH2C HYI CDH16 DARS2 NEGR1 KIAA1549 PLCH2 KANSL1 BCL2L12 TSNARE1 DCLK3 KLF6 PCDHA8 RERE PCDHA2 GRAMD1B NEBL SGCD ACE PCCB PDIA3 MSI2 FURIN PSMA4 SLC39A8 THAP8 MAN2A1 GRIN2A NAB2 FAM114A2 ATG13 EYS BNIP3L SP4 PCNX3 NRIP1 CRHR1 DNAJA3 NXPH1 IRF3 ADGRB3 THOC7 EPN2 CYP7B1 NDFIP2 TRPC4 MAD1L1 IMMP2L DDHD2 PDE4B DCC INO80E EMB ZNF835 ATP2A2 TMTC1 SACK1D NLGN4X R3HDM2 GRM1 FOXN2 CREB3L4 MRM2 GALNT17 EMX1 ZCCHC7 LRRC4B MAPT WSCD2 GATAD2A LSM1 ENOX1 ZNF823 SETD6 CNTN4 CUL9 ZNF804A FAM216A SFXN5 IL1RAPL1 SF3B1 PCGF3 MAPK3 BCL11B FOXO3 MLXIP ASPHD1 OPCML FHIT ELAC2 CACNA1I CLCN3 SNAP91 CSMD1 GABBR2 FOXP1 ALG12 ESAM PTPRK CALN1 SLC9B1 WDR76 ACTR1B MOB4 GPM6A CISD2 AKT3 MYT1L TXNRD1

Column: MGG3-10-e1942-s003.xlsx-Supplementary_Table_1-Unnamed_1
Caption: We considered 130 genes spanning loci associated with schizophrenia (Table **S1**)  Tables S1‐S4  Click here for additional data file
Genes (112): GPM6A TXNRD1 RNASEH2C CNTN4 BNIP3L PTPRK SLC39A8 SACK1D MRM2 TRPC4 PSMA4 KIAA1549 BCL2L12 CLCN3 OPCML CSMD1 IMMP2L ELAC2 MSI2 IRF3 CACNA1C GRAMD1B CRHR1 ENOX1 SF3B1 DNAJA3 ZNF835 GALNT17 HYI GRIN2A FAM114A2 SP4 SLC9B1 THOC7 PAK6 BCL11B INO80E ACE PCDHA2 PCCB FOXN2 GATAD2A ATG13 ASPHD1 NRIP1 NDFIP2 CACNA1I AKT3 GRM1 WDR76 PCNX3 MLXIP DARS2 EMX1 R3HDM2 ZNF804A CALN1 TMTC1 NLGN4X MAD1L1 FOXP1 EYS SGCD ESAM FHIT PCGF3 FAM216A THAP8 PDIA3 PLCH2 ATP2A2 FURIN MYT1L LRRC4B LSM1 PJA1 DCLK3 FOXO3 DDHD2 CREB3L4 CDH16 KANSL1 IL1RAPL1 NAB2 RERE MAPT DCC ZCCHC7 MOB4 SETD6 EPN2 ADGRB3 EMB PDE4B ACTR1B MAPK3 CYP7B1 GABBR2 NEBL PCDHA8 MAN2A1 ZNF823 SFXN5 CUL9 WSCD2 NEGR1 NXPH1 TSNARE1 ALG12 KLF6 CISD2 SNAP91

Column: MGG3-10-e1942-s003.xlsx-Supplementary_Table_3-Supplementary_Table_3_results_of_the_regression_analyses_of_gene_expression_scores_on_cognitive_phenotypes_P_values_0_05_are_in_red
Caption: We considered 130 genes spanning loci associated with schizophrenia (Table **S1**)  Tables S1‐S4  Click here for additional data file
Genes (81): SP4 PLCH2 FAM216A DCC TXNRD1 WSCD2 THAP8 TMTC1 MAD1L1 MRM2 PTPRK CLCN3 GATAD2A SF3B1 ZNF804A LRRC4B RNASEH2C NDFIP2 CISD2 MAPK3 ASPHD1 TSNARE1 KANSL1 MLXIP SETD6 MAPT FURIN PSMA4 ZNF823 THOC7 ATG13 PCGF3 DNAJA3 PDE4B ENOX1 IRF3 PCDHA2 CRHR1 DARS2 PDIA3 PCDHA8 NEGR1 ZCCHC7 ZNF835 GABBR2 FHIT DCLK3 CREB3L4 HYI ALG12 DDHD2 SACK1D PAK6 TRPC4 ACTR1B BNIP3L GRIN2A OPCML LSM1 AKT3 ELAC2 RERE MYT1L FAM114A2 CACNA1I SNAP91 SFXN5 MAN2A1 GALNT17 MOB4 INO80E PCCB EMB IMMP2L ACE CYP7B1 SLC39A8 GRM1 MSI2 WDR76 NEBL

Column: MGG3-10-e1942-s003.xlsx-Supplementary_Table_3-Unnamed_1
Caption: We considered 130 genes spanning loci associated with schizophrenia (Table **S1**)  Tables S1‐S4  Click here for additional data file
Genes (80): TRPC4 MYT1L DDHD2 PSMA4 INO80E PDE4B PTPRK RNASEH2C RERE CREB3L4 LSM1 FAM216A ZNF823 ENOX1 ACE ALG12 CISD2 PCGF3 ASPHD1 SFXN5 MAPK3 PCDHA2 TSNARE1 HYI PCCB MLXIP EMB SF3B1 NEGR1 ACTR1B CACNA1I SP4 WSCD2 NDFIP2 CLCN3 MAPT ZNF804A BNIP3L PCDHA8 ELAC2 PLCH2 ZNF835 TXNRD1 TMTC1 PDIA3 FURIN ZCCHC7 MAD1L1 MAN2A1 DCC DARS2 SETD6 GABBR2 CRHR1 WDR76 CYP7B1 LRRC4B GRIN2A IRF3 NEBL AKT3 SACK1D GRM1 FAM114A2 SNAP91 MSI2 MOB4 FHIT GALNT17 IMMP2L OPCML ATG13 THOC7 SLC39A8 KANSL1 DCLK3 THAP8 DNAJA3 MRM2 GATAD2A

Column: MGG3-10-e1942-s003.xlsx-Supplementary_Table_4-Unnamed_1
Caption: We considered 130 genes spanning loci associated with schizophrenia (Table **S1**)  Tables S1‐S4  Click here for additional data file
Genes (5): ENOX1 MRM2 MAN2A1 PCGF3 FHIT
